Source: Rummagene, which extracts columns of genes from supplementary tables. Genes are given as human symbols even where the study used another organism, and not in the table's order.

Genes (24): ABCA3 ABCC2 ABCC8 BAD BCL2 BIRC3 CCL2 CIAPIN1 CLDN1 GGT1 GJA1 IL6 MMP9 MT1X MVP SLC2A5 SLC7A11 SLC7A2 SLCO1B3 SRC TAP1 TNF TRAF1 TXNIP
Column: v1.xml-Table_1-Gene

Paper: PMC3367311
